Paper: PMC3365368
Gene lists read by software from the paper's tables and supplementary files (Rummagene). Names were converted to human gene symbols, whatever the organism studied; row order is not kept.

Column: 13148_2010_Article_8.nxml--Sirtuin
Caption: Seven human sirtuins (SIRT**1**)  Evidence for sirtuin proteins being involved in life span and age-related diseaseSIRT1SIRT2SIRT3SIRT4SIRT5SIRT6SIRT7
Genes (7): SIRT1 SIRT2 SIRT3 SIRT4 SIRT5 SIRT6 SIRT7
